Source: Rummagene, which extracts columns of genes from supplementary tables. Genes are given as human symbols even where the study used another organism, and not in the table's order.

Genes (6): GPANK1, PRB3, C6orf47, BAG6, CLIC1, MSH5
Column: gks193.nxml--Guanine_residue
Caption: The rotations between successive guanine layers are also atypical (**Table 2**)  Quadruplex geometriesG1G2G3G4G5G6G7G8

Paper: PMC3384316
